Paper: PMC7644940 (part 1 of 2)
Source: Rummagene, which extracts columns of genes from supplementary tables. Genes are given as human symbols even where the study used another organism, and not in the table's order.

Column: mmc10.xlsx-Table_S13-Table_S13_Differentially_expressed_metabolic_genes_in_periphery_between_retinas_and_RPE_Related_to_Figure_5
Caption: See also Figures S10–S11 and Tables S12, **S13**  Table S13. Differentially Expressed Metabolic Genes in Periphery between Retinas and RPE, Related to Figure 5
Genes (1763): KCNA1 DHRS7B SGPP2 GRIA1 HACL2 ABCA7 AGPAT5 HVCN1 CERKL B3GNT8 SYNJ1 B4GALT1 PLD2 KCNF1 PHGDH PYCR1 PIGV SLC4A1 DGKB AMPD3 ABCB1 KCTD20 TXNRD1 NDOR1 ABCB11 HPGD PDE2A SLC22A6 ORAI1 OAS2 GALNTL5 CHST5 SLC38A3 PDE8A KCNE4 ALG2 SLC6A12 DAO SFXN3 SLC46A3 GAMT PIPOX ATP6V1C1 ATP6V1B2 SDHD PIK3R6 FDX2 SLC9D1 GMPR2 PLA2G4E SLC39A2 TM7SF2 DAGLA GCNT4 FBP1 CYP20A1 HS6ST2 AQP7 ACAT2 PGAM2 NDUFV1 PIGP TRPC5 SLCO2A1 KYNU INPP4B DHRS2 DHDDS ELOVL2 NUDT17 ST3GAL2 CHSY3 ADHFE1 ACSBG1 SLC2A3 GOT2 SLC27A4 SLC18A1 EDEM1 TALDO1 PGAM1 OAS3 CLCA2 SLC17A6 B4GALNT4 GRID1 CPT1A ABCB4 PGK1 KCNJ6 MAN2B1 CA5A ACOXL ABCD1 AMACR CYC1 GUCY2D GPX4 GALNT17 ABCA3 PNPLA8 CYP2J2 VDAC3 ADH1A ENPP1 PGLS NUDT19 GABRR3 HMOX1 SLC8A2 SLC7A10 NT5DC2 MTHFD2L SLC30A3 UPB1 FADS1 GDPD1 ADCY3 CFTR NT5C2 SLC44A1 SCN2A CNGB1 ENTPD1 CHRNB2 PDE4D CYP1A2 MTTP ST8SIA4 IP6K3 PLD6 AGPAT2 SCP2 GRIK3 ENTPD6 GLRA2 MGAT4B ATP8B2 OXCT1 SFXN2 ELOVL1 CROT AGK GRIN2C SAT1 DMGDH EHHADH SLC5A10 CAT HK3 BLVRA UQCRH BLVRB H6PD GALNT4 HCN1 NAT2 GALNT1 SULT2A1 ALOX5 MCCC2 OCA2 PRODH2 PDE6B ATP11A CHRNA2 SLC67A1 NT5E SLC9A2 ETNK1 ALG10B ACER3 ADO GNPTAB GADL1 CYP24A1 B4GALT3 SLC7A1 ABCC8 CLIC6 SULT1B1 PRDX3 BTD FADS2 TYR GSTZ1 FAHD2B ABCA10 TPCN1 NT5M NNMT PDE1B GPX1 XYLT1 CYP4Z1 HMGCLL1 COX7A1 CYP2A6 POMT2 SEPHS2 NDST1 B3GNT2 CRYM GGPS1 ALOX12 ENOPH1 DGKD COX4I2 PLA2G5 ECH1 GLUD2 ECHDC3 DPYSL2 DMAC2 ADCY9 IDH2 CATSPER2 KCNK13 BEST1 PON2 CSGALNACT1 MANBA TAT ACACB ABCG4 NME6 AQP11 GLYATL2 GRIK5 DHRS9 GUCY1A2 ALDOC B4GALT6 LIAS NDUFV2 TKT KL KCNK15 ALG10 ARG1 GUSB CYP4F22 UGT3A2 GALNT13 PYGB ENPP5 ACY1 GRXCR1 ATP6V0A1 MPI KCNG3 SGSH KMO SLC19A1 KCNJ10 KCNQ5 CYP4F3 GCAT SLC16A2 ADCY8 SCN8A SLC19A2 CYP4X1 COX10 KLB KCNK6 SLC13A5 CHST9 SLC32A1 SLC26A3 QTMAN FMO5 AKR7A2 CACNG2 SLC38A2 GMPR PGM2L1 DDOST SLC27A3 SLC25A10 NDUFA10 HS6ST3 LPCAT4 SLC24A5 KCTD13 ABCF1 PHOSPHO2 AOC2 SLC4A5 FMO2 SLC14A1 SCNN1G GGT5 CACNA1G ATP2A3 ITPKA UST PFKL SLC6A6 DEGS2 GSTM3 PTGR1 CNGA4 CRYL1 CES2 FAH KCNAB1 SLC16A14 PFKFB3 SDHAF3 ACOT8 OAS1 SLC24A1 ATP11B SLC35A1 P2RX4 CES1 SLCO1B3 SCCPDH NAGA PLA2G7 ITPR3 SLC7A14 TKFC IPMK UQCRC1 GLT1D1 SLCO2B1 SLC25A14 PDSS1 CRYZL1 BCHE CHRND CA4 KCNJ3 GRID2 ALDH8A1 MINPP1 CYP4V2 THNSL1 TPCN2 CHST10 PLAAT3 FUT5 LIPN GABRB3 ATP6V0A2 PRODH AQP9 CACNB2 IP6K1 ALAS1 B3GALT1 COX7A2 SULF2 ACOT11 CS BDH2 KCNK5 SLC4A2 CYBRD1 SLC1A5 FMO4 GALM HS3ST4 SLCO3A1 SLC22A14 SLC20A2 SLC22A11 SLC5A8 PNLIPRP2 GDPD5 SLC26A4 PLD1 CDO1 LARGE1 ALOXE3 GAA LCAT ASAH1 ATP4B NPL MANEAL BHMT ARSJ GGT1 SLCO1A2 HAGH PLA2G12B PON3 PDHX AGL PLPP2 SLC4A10 ACYP1 GLRA1 SLC35D1 SLC6A7 KCNK17 PKD2 XYLB CD38 IDI2 GPAM ETFDH NAT1 ACSS1 HAS2 ACSL6 ALAS2 PRPS2 ASS1 B3GALT2 LIPA SMPD1 HYAL1 MTHFD1L QDPR CYP27A1 SLC25A22 CHRNA6 SLC34A3 SLC2A8 SLC39A7 PPA1 SLC17A7 G6PC2 CYP1A1 DGKG PLCG1 GLS TKTL2 CYP4F2 CHST2 SLC25A11 PLB1 MMEL1 KCNMB1 ACADL PKD1 PLA2G4D CYP11A1 GALC GBA1 LDHA GPT GUCY2C PI4KB PCTP IDH1 SLC16A1 NOX4 GRIK1 SULT4A1 VDAC1 KDSR CYP2E1 AMPD1 FUT7 KCNJ4 SULT1A1 PYGM HKDC1 ACAA1 COLGALT1 PLPP5 ALDH1A1 SLC1A6 MAT1A SLC7A3 GABRA2 ABCA4 PIK3CA BAAT UGT8 GSTA3 PLCH1 SLC29A3 ATP8B4 PLA2G2A ATP1B3 SLC37A2 PTGS1 KCNK1 MFNG CYP2A7 CKM GDPD4 PTGR3 SLC45A2 CACNG7 ACSF2 RPE65 SLC35F3 GABRB1 TRPM4 KCNB1 SLC60A1 TPK1 ECHS1 SLC44A3 SLC26A7 AKR1B10 CKMT2 B3GALNT2 PLCD4 GSTM2 FN3KRP NFS1 PDE6H NDUFA9 LPIN1 ATP6V1B1 SPTLC2 CACNA2D2 PDE5A PIP5K1C HNMT NUDT18 NALCN SLC35C1 ARG2 GBA2 KCNS3 CACNA1H SLC3A2 GLT8D2 PCYT1B PLCD3 GLCE RDH11 NOS2 ETFB LIPC DSEL GAD1 DPAGT1 SLC25A25 SLC25A1 ADCY1 PDE6C ATP8A1 SLC16A10 SYNJ2 SCN3A DPYD AGPAT3 CTPS1 SLCO4A1 TPO HPSE SLC27A6 EXTL1 SLC22A7 CRAT SLC45A3 SLC12A8 DGKZ DUOX1 CYP51A1 KCNE5 SLC24A3 SLC44A5 UQCRC2 GLB1L DPYSL4 INMT B3GALT5 ST8SIA1 PC GPX3 ASAH2 INPP5F LYG1 ATP13A3 CYP17A1 CACNG5 SULT1C4 KCNJ2 IDS GRIA4 KCNS1 HSD17B6 ST3GAL4 SLC37A1 CYB561 CYP1B1 AQP4 SLC1A4 HPSE2 SHMT1 MTAP SLC24A4 SLC47A2 NUDT16L1 ATP1A4 FECH PRPSAP2 AACS INPP5E TPH1 ENO2 PIGS DHRS3 PDE11A PDE6A ATP2A1 SLC12A5 PIP4K2A PANK4 FLVCR1 TH GLRA3 DIO2 TK2 SLC38A4 KHK SLC25A30 ITPR1 SLC7A5 SLC16A3 GPD1L FOLR2 SRD5A3 GLB1 HTR3A NADSYN1 HAAO SULT1A2 TAP1 KCNH7 GLA NANS HSD17B14 MME KCNB2 TRPM7 ACOT7 SLC35D2 SLC24A2 SLC49A3 ALDOB CA9 ACOT9 GRIA2 KCNK9 KCNV2 MGAT2 ABHD14B B4GALT4 CNGA3 CDS2 PGAP1 GABRP HSD11B1L NT5C1A GPX7 KCNJ8 B3GAT2 NDUFA11 ALDH9A1 ATIC SLC67A2 SLC61A1 GCLC TBXAS1 CACNA1S SLC35D3 CEPT1 SCNN1A FTCD SLC26A11 NUDT7 LYPLA1 DGKI NADK HSDL1 ABHD3 MTHFD2 PRG2 PIGZ SLC6A9 GRIN1 SLC39A5 PIK3C2A ADAD2 PTGIS ATP10B RDH16 CEL IP6K2 SCNN1D SIAE SLC16A4 GRIN2A SORD KCNH4 NEU1 CYB5A LYZL4 KCNJ16 LPL FMO3 P4HB NUDT10 SUCLG2 KCNA5 SLC25A20 MSRB3 CMPK1 SLC5A6 DBH CHST12 KCNN4 CHST11 KCTD10 ABCA5 FUT4 EDEM2 CNGA1 CACNG3 CHST7 PLA2G4A CYB5R2 EPHX1 CYP2S1 KCTD16 ADA AMD1 ABAT AKR1C4 LPCAT3 CHAT SLC44A2 TYMS COMT GRIK2 SGMS1 PLA1A UROD CHST4 HSD17B12 GUCY2F STARD8 MAN1C1 NUDT6 SLC39A9 GAPDHS SMPDL3A COX6A1 SLC5A7 GAL3ST2 PDXK SLC39A4 SLC25A23 OGDHL INPP4A TRPM1 KCTD15 POMGNT1 OLAH STARD13 PIP4K2B MDH1B DMAC2L SLC26A5 MGAT3 ACHE ELOVL6 SLC29A2 ATP5F1B TRPM3 PLCL1 ALOX12B KCNMA1 FAAH2 FBP2 NIT2 CACNA1I TRPC1 SLC25A12 GRIN2D ST8SIA3 ACBD7 SLC25A27 CACNB3 SLC34A2 ATP6V1G2 LYPLAL1 ABCB8 PIK3R1 CLYBL TST IDUA DHRS4 ACSBG2 FUCA1 GBE1 NDUFA13 MBOAT2 ATP9A SLC26A6 PIP5KL1 SLCO1C1 HK2 ACOX2 ASPA ABCG1 P4HA1 RRM2B PNPO AK3 IDI1 KCNK10 CA10 ATP1A2 SLC10A3 CRYZ CPT2 PDE1C COLGALT2 NAMPT PDHB PLCXD3 GABRE CKMT1B SLC4A11 ENOX2 ACO2 MCOLN3 DHTKD1 ACER1 RDH12 NDUFA6 IDH3B KCTD19 CACNG6 PLCG2 BEST3 COX5A UXS1 SLC5A12 ALG9 SLC35E2B P4HA3 SLC1A3 FUT8 ALG6 GSTP1 CA2 INPP5D PLD4 SLC43A3 DCT CLCN6 AFMID KCNA3 ABHD12B PLPPR4 NAT8 AKR1B1 PLPP3 MBOAT1 DCXR KCNN1 PDE1A ALDH4A1 SLC30A2 PGM3 ABCC12 SC5D ACSL3 DPEP3 KCNK3 NUDT5 GRIN3B SLC46A1 HPD TRPM8 SCN9A XDH PFKP ADPGK MTHFSD MSRA HK1 EPX ABCC4 SLC25A39 COXFA4 ATP6V0D2 KCTD7 GABRR2 AASS GK ALDH3B1 CBR1 SCN5A B3GALNT1 FMO1 ABHD2 HCN3 GABRD ACAT1 SCD5 GMPS BCKDHB ABCC6 SLC44A4 GPX2 CYP7A1 FUT2 SLC35B3 KCNV1 SLC12A4 NDST3 MGAT4A KCNA6 ARSI VKORC1L1 CBR3 KCNC1 GRHPR PHOSPHO1 CACNA1E CA11 NUDT3 KCND3 PDE8B TRPV4 GLTP PIK3CD FHIT COQ7 FDX1 SLC26A8 NDUFA3 KCTD11 HSD17B4 SLCO4C1 SLC36A1 ABCA1 KCNT2 HMGCL ASNS NQO2 APEH AQP1 GALNT10 PLCB4 SLC25A44 GUCY1B1 FUT6 SLC6A20 PTER SMOX KCNQ4 ADCY5 SLC5A4 SLC39A6 SLC23A1 CYP2D6 ST6GAL1 ASL ADH4 GABRA5 GFOD2 CA14 ATP11C CPT1C P2RX5 HAS3 RDH8 QPRT CLIC1 CLIC2 DLD KCNK7 SLC16A5 ST8SIA5 MDH1 CA12 CYP26B1 IAH1 RYR1 SDR39U1 SLC41A2 SLC13A4 SLC34A1 SLC35B1 SLC6A1 PEPD NME4 SOAT1 PFKFB4 HSD17B2 CLCN5 SLC30A9 CHRNA3 PRDX1 SLC39A11 GRIK4 FRRS1 SLC6A5 B3GNT9 A4GALT KCNQ1 RRM1 BCAT2 TCN1 RHCG DLAT LIPG ATP4A STAR CTH SLC38A5 TYRP1 GAPDH SVOP HSD17B10 AGA CNDP2 MCEE GSTM4 AADACL4 SLC5A5 ACBD4 DSE BDH1 HYAL2 CLIC4 DHCR7 SLC9A7 B4GALT5 COX15 HPRT1 SLC9A9 ATP13A5 SLC35B4 HYI CYP27C1 SRR ABCD2 FH SLC25A13 ADA2 SLC13A2 CYP7B1 ISYNA1 CTNS L2HGDH IVD SLC16A8 ETFA HS2ST1 UGDH CYP39A1 B3GLCT ASAH2B ATP6V1A GSTA1 SLC23A3 KCTD8 SLC9A6 KCNC2 ABCC5 ADH1B NT5DC3 ATP13A2 ENTPD4 SLC35F4 MICAL1 NUDT12 CNGB3 SLC6A11 AOC3 SCN1A SLC27A2 NAGS ALG5 TXNRD3 MAN2B2 GABRG2 BCKDHA MGAM GABRA6 SLC30A10 ADCY2 SUCLA2 ST3GAL5 SARDH SLC39A1 ABHD5 ATP5F1A ACSM5 SCN3B ALG8 TRPA1 HADH ACE2 B4GALNT1 ALDH3A2 NMRAL1 INPP5K SLC38A1 GYG2 ABCB5 HSD17B7 MPST SMS CYP2C18 ATP5MC2 SV2C GPLD1 ASPNAT NAGK GFUS TRPC7 ABHD4 DERA SLC31A2 GABRG3 MTHFD1 SLC6A13 CMBL ACADS CYP2U1 SLC4A7 PCCB DPYSL5 SUCLG1 NAALADL1 MAN2A1 GABRR1 IMPDH2 CANT1 LRAT HS3ST3A1 KCNJ9 COQ3 PFKM TRPC3 THNSL2 AMDHD2 CATSPER3 DHFR SLC35H1 SCN11A SLC16A11 KCNMB3 PFAS SLC4A4 PLCB3 SGPL1 GCLM CHPT1 PDE4A GBGT1 ORAI2 DAD1 SLC25A46 PGM2 SLC18A2 AQP5 KCNH8 HMGCS2 B3GNT4 SLC35F1 MTHFR ACSL5 CYP27B1 KCNC3 ABO SLC27A1 GAL3ST1 NQO1 ADCY7 SCN4A CYBA ABCB6 LDHD SLC36A4 IMPDH1 SCN4B ALDH2 GCNT1 SLC8B1 ABCF3 ATP1A3 NAGPA SLC22A3 SDSL ASNSD1 GSTT1 P2RX3 NDUFB5 GGTLC2 ADH5 PYROXD1 TRPC4 MGST1 CHST13 NMNAT2 ACBD6 P2RX1 ST6GALNAC5 GALK2 UGT3A1 SLC17A8 NDUFS1 ABCG2 CHRNB3 HYAL3 GPT2 BCO1 ALDH1L1 PMVK NT5DC1 PRDX2 CA7 ATP6V1E2 ATP10A CACNA1B GSTA2 NMNAT1 HEXD SLC7A7 PDE6D GABRA3 SLC22A8 SLC13A3 FUT1 LIPE PYCR3 EXT1 ABCB9 TRPV2 PNPLA2 ELOVL4 DEGS1 PDE12 GPX8 ATP13A4 PLPP1 CERK CYB5R1 SPR GALNT6 SLC33A1 PIGT CACNA2D1 P2RX7 HPDL MGAT4C PLPP7 ALDH5A1 AMPD2 ABCA12 SLC16A6 SLC7A11 ADCY6 HADHA KCNT1 PDXP CHRNA4 NDST4 A1CF SLC30A6 CDA AUH SLC49A4 ALDH6A1 FPGS SDHA ABHD1 HS6ST1 UROS PDE4C NEU4 HADHB PTDSS1 GCSH ARSD KCTD12 ALG12 ME2 CACNG4 SLC41A1 CATSPER1 PNMT PCYT1A TCIRG1 LBR FOLR3 SPTLC1 ST8SIA2 TRPM2 PKLR ABCC1 SLC45A1 ACSS3 SLC22A5 DECR1 RENBP GNPAT CYB5R3 DGKA PNPLA5 SLC39A10 P3H4 SLC75A1 ABCC9 B3GNT5 SLC16A12 CHRNA7 LPIN3 SV2A FAHD2A NAT14 GPD1 GPX5 DCK KCNG4 SLC2A10 SLC25A40 SLC39A12 P2RX6 SRM CHDH GLB1L2 NAGLU MAGT1 SLC1A7 HSD17B11 ST8SIA6 PCK2 ST6GALNAC4 GRIN2B HSD17B3 GLUL SLC37A4 AANAT CKB CBS SQLE GALK1 CDS1 PIGM SLC31A1 DUOX2 UCP2 CACNA2D4 GMDS SLC7A2 CTBS GLYATL1 ST6GALNAC3 SLC35E3 ABCB10 CHRNE ABCC11 ATP5F1E ADH1C SLC25A33 CACNA1F NOS3 LIPH ATP5PB ACOT6 SLC12A9 BPGM FDFT1 SLC10A5 LPCAT1 SULF1 SLC2A11 SLC14A2 NPC1 ENO1 GDPD2 TPI1 GRIA3 ALG14 AASDHPPT TRPC6 PIK3CG TDO2 KCNJ12 ST6GAL2 AMY2A TGDS ABCA9 AKR1A1 ALDH1L2 MOCS1 ATP6V0A4 GGT7 SDR16C5 HLCS SRD5A1 HS3ST3B1 LPGAT1 ENO3 MANBAL CHST14 HGD DHCR24 CYCS AK5 POR GCK SFXN1 HEXA BCAT1 SLC38A12 CYP4B1 LTC4S KCNJ11 KCTD4 SFXN4 DDC ALDH7A1 CYBB CNDP1 PKD2L1 AASDH LNPEP ACSL1 PPCS MGAT5B PTEN ITPR2 PDE7A INPP5J BHMT2 PRDX4 SLC6A8 RPE DECR2 SCD DGAT2 PLA2G4C SLC25A45 ADCY4 OXA1L SLC15A4 PLCB2 SULT1E1 B3GAT1 ASPG PIK3R5 GSTK1 PNPLA3 FUT9 ALDH1A2 SLC8A3 ATP8B1 ACAA2 DHDH PYCR2 PGD FXN SRD5A2 GFPT2 CACNG8 ELOVL3 PMM2 MGAT1 ATP6V1D OTC VDAC2 POFUT3 GNPDA1 RDH10 UAP1L1 NUDT4 MFSD8 PPOX AQP3 CPS1 PIK3CB FOXRED1 NDUFA7 FUCA2 COX7C DGAT1 CHRNA10 MAN1A1 PANK2 MGAT5 ITPKB GRIN3A ARSG ALAD KCNS2 GAL3ST3 POMT1 ST3GAL3 ACSM4 GNS B4GALT2 MOCS3 SLC4A8 STRA6 SLC10A4 DHRS7 ARSA TRPM6 DHRS11 TRPV6 KCNA2 ABHD14A PIGX PLOD1 KCTD18 AOAH COX11 SLC2A12 CACNB4 KYAT3 SLC9A4 FLVCR2 CYP4F12 KCNJ15 ST6GALNAC2 SLC29A1 SLN SLC29A4 SLC4A3 GLS2 DDHD1 KCND2 SLC4A1AP GSTO1 SLC6A17 ENPP4 ABCA6 PSAT1 ABCD3 ATP8A2 ADI1 GABRG1 RETSAT CLCNKA SOD3 ATP10D SLC25A24 GABRA1 NT5C3A TK1 SLC20A1 SLC8A1 CYP2W1 KCNJ1 GMPPB SLC43A1 COMTD1 P4HA2 ALOX5AP SLC2A7 SLC30A1 FUT3 MCOLN2 HSD11B1 SLC28A3 RFK KCNJ13 DGKE PLCE1 APRT ME1 GABRB2 ABHD8 GCDH PAH ATP2B4 SLC25A29 CATSPERB PAPSS2 KCNC4 RPIA CSGALNACT2 ACADVL KCNQ2 PCYT2 SLC39A8 HSDL2 DCTD IMPA2 CYB5D1 SLC35F2 SLC22A15 SMPD3 DPEP1 TRPM5 DUT SLC17A5 HIBADH DPEP2 HCN2 MECR A4GNT SLC25A43 SGMS2 CYB5R4 CLCN2 PEMT ECHDC1 MGST2 PLD5 GAD2 POFUT1 CYB5D2 ETNK2 FDXR PTS SLC12A1 GLDC GAL3ST4 GPHN DPYSL3 CHST3 ABCF2 KCNH2 PNLIPRP3 POFUT2 PCBD2 CLIC3 ARSL GCNT2 RHAG NME5 ACACA ATP7B FOLR1 PTGES SLC15A2 GALNT8 PDE3B ABCA8 ALDH1B1 HAL ATP1B2 PLCH2 ATP2B1 DDAH1 SLC1A2 PGM5 GALNT9 CLCN4 ACO1 GLOD5 SLCO5A1 ARSB SQOR MAN2A2 TPH2 MCAT HCN4 GBA3 BST1 SLC35A2 HEXB CHSY1 PGM1 ATP2B3 FASN GCH1 PFKFB2 COX19 G6PC3 SCN2B GALNT11 SOAT2 ALDH1A3 LIPI ACER2 SLC12A6 LDHB NDUFA5 BCO2 ME3 NDUFS2 PDHA1 SLC7A8 TF GLRX5 ELOVL5 SLC30A7 SLC6A19 NPR1 LPCAT2 GPI IDH3A KCNQ3 PLCD1 PLCB1 CACNB1 AK7 NUDT11 ATP6V0E1 CACNA1A MMADHC PTGDS CLCNKB ALDH18A1 GSS SULT1C2 KCNH6 STARD9 ACY3 MAPDA CHST8 PHYKPL ABCG5 UPP2 SV2B DHRS4L2 LYZ CLCN3 SLC26A2 FDPS GLT8D1 RYR2 SDR42E1 PCYOX1L ACSM3 PIK3R4 GOT1 TKTL1 ENPP6 RRM2 GUK1 THEM4 GLB1L3 TCN2 ENPP2 AGPAT4 GALNT12 KCNA4 TTYH1 EBPL GALNT7 ENTPD2 GNPTG GLRB MFSD1 COX6B2 MFSD11 CYB561A3 DOLK ABHD10 CA13 ST3GAL6 SLC25A41 CHRNA5 OASL KCNE1 NEU3 KCNAB2 PRDX6 TPMT

Column: mmc6.xlsx-Table_S9-Table_S9_Differentially_expressed_metabolic_genes_in_macular_and_peripheral_retinas_Related_to_Figure_3
Caption: See also Figures S4–S6 and Tables S2, S5, S8, **S9**  Table S9. Differentially Expressed Metabolic Genes in Macular and Peripheral Retinas, Related to Figure 3
Genes (498): NPR3 GSTO1 FUT9 SLC10A3 SLC25A43 GLUL ALDH1L2 HSD11B1 SLC35F3 COQ4 SCN4B SLC25A12 SLC39A5 CERKL TTYH2 ADSS2 XYLB SDR16C5 NAT1 KCNJ12 CHRNB3 PAM SDHA CLCNKA MTHFD2 NQO2 SLC2A6 ST6GALNAC5 SMPD2 SLC35C1 SCN2A GRIN3A AOX1 LDHD GPX5 KCNQ3 CYB561 CLCN6 P2RX2 ATP6V1E1 HAGHL ATP2A1 ATP8B2 CYP3A5 KCNAB2 CYB561A3 ACOT7 SLC17A6 ALDH7A1 ALDH1A2 ST6GALNAC2 MICAL2 DDAH1 KCNQ5 PPOX PLCG2 SLC39A11 GLYATL1 CATSPERB PRODH KCNE1 SLC39A10 KCNK3 LIPJ INPP4A KCNC2 SV2C ST8SIA1 DAGLA HMGCLL1 GABRA4 HMGCS1 AQP11 SLC7A1 CACNG6 SLC4A3 PIPOX INPP4B ARSF CMAS IP6K3 CA13 ACACA SGSH SLC1A1 SLC35D2 SLC2A13 GABRG3 P2RX6 GYG1 CNGA1 FOLR1 HMOX1 CYP19A1 CYP27B1 VDAC3 HYAL1 B4GALNT1 TRPC7 TRPV2 KCNJ16 ACSM4 ATP2B3 CYP2S1 KCNG1 RYR1 COLGALT2 PLA2G4C PDE4A ABHD10 PLCH1 GPI PTDSS1 GLYAT NANS BEST3 ACBD4 SLC39A8 SLC25A29 ST8SIA3 ATP6V1B1 FDFT1 GLRB SLC5A8 ATP1B2 PCYT2 LSS PLPP4 SLC10A5 TRPA1 ACO1 ME2 KCNT1 MGST3 PNLIPRP3 ACAT2 DDC PDE8B GYS1 PDE6A PI4KA SLC22A11 CYP26B1 KCNC1 SLC26A11 GLT1D1 SULT2B1 PGAM4 RDH12 SLC38A3 SLC25A35 GRIN2B DDHD2 GGH KCNA2 B4GALT5 SLC15A2 KCNQ4 DHCR24 HSD17B2 ACSBG1 KCNK4 PDE7A KCNE3 GALNT10 CMPK1 CACNA1D GAL3ST3 FUT1 KCND3 PYGM PDXK ADI1 DPYSL4 DGKG SLCO4A1 SLC67A1 SLC19A3 ABCB4 NAGS SLCO2A1 SULF2 SLC4A4 ST6GAL1 ABCG5 PGLS EPHX2 ENPP1 PHGDH TRPC3 ATP2B2 PCBD2 SLC27A2 GPD1 BTD NOS1 MGAT5 DHRS3 GABRA3 CYP4A11 CYP51A1 NUDT10 TKT GOT1 UGT8 CACNA1B CATSPER3 SLC16A7 MECR DDO MMEL1 SLC6A17 NUDT1 SC5D PLA2G4A SLC34A1 BCAT1 GUCY2C PLCB1 ABO SLC16A3 SLC22A7 CACNB3 CYP4X1 ABCG4 GUSB CYB5R3 KCTD21 KCTD19 HS6ST3 SLC6A15 SCN5A GMDS POFUT2 PGAM2 PFKFB2 SLC35D1 HDC CHST8 KCNE5 AQP9 HMGCR AMPD3 HSD17B11 CYB5R4 SLC25A45 GLB1L ABCG1 GLB1L2 SLC1A6 HEPH ACHE RDH10 GLRA1 TRPM2 FAR2 DHDDS NT5M VDAC1 SLC27A3 SLC7A14 PLD3 SLC24A2 FUT4 IDI1 ACER3 SLC15A3 CLIC3 MGAT3 KCNH8 ENOSF1 KCNH7 KCNN1 PLA2G3 SLC45A1 ST8SIA2 NT5E PDE8A ADCY8 MGST2 PIK3CD DHCR7 PDXP GALNT7 SLC6A9 B3GNT4 AGL FUT7 CPS1 CACNG2 MAN2C1 KCNJ3 MTRR IDUA CACNA2D3 ISYNA1 KCNJ8 GRIN1 SLC2A11 KCNJ4 KCTD15 ASPNAT GRIA1 IDO1 TTYH1 DGKA GALNT4 ST6GAL2 SCN8A PGM5 GALNT9 HS3ST1 ST3GAL6 KCNN2 SLCO3A1 TF SLC26A8 NMNAT2 SLC35F4 SLC9A1 ACYP2 CHRNB2 SPHK1 PHYKPL ABCA1 DPYSL2 ATP13A2 PHOSPHO1 CRYL1 GPX3 CA2 MGAT4C KCNG4 ATP4B PSAT1 AADAT DGKD GRIN2A CLIC4 AQP3 GBGT1 ATP10A GATM OXCT2 SLC25A1 PDE1B SLC9A6 CDS2 BBOX1 KCNJ13 PGM2L1 PLCXD3 ABHD14B ATP1B1 KCTD17 INPP5J CHRNB4 GLYATL2 PRDX5 LARGE2 PLA2G15 ACLY SULT4A1 HS3ST2 OGFOD2 CHST14 MGLL CHRNA6 SLN ABCA3 SLC35F2 PC ENOX1 AACS ITPR2 SLC25A18 ECHDC3 GLRX SGMS2 HEXA NUDT8 OGDH INPP5A SLC25A23 ALDH1B1 DDAH2 KCNE2 GBE1 SLC6A11 CHST3 SLC13A5 KCNAB3 UGP2 HSD17B13 CYP39A1 GCNT4 HS3ST3B1 PGK1 NUDT11 GPT2 ABCC6 SCN2B HPGD GABRB2 SCD OAS1 ABHD6 GABRB1 SLC44A5 CLIC5 SLC25A46 FASN RHCG CACNA1F HCN2 GLOD5 COX6A2 ELOVL1 SLC30A2 KCTD20 SLC24A3 LDHB CHDH PYGB SQOR GALNT17 ACOX2 DIO2 KCNQ2 BAAT GABRA1 FDPS FMO4 ACAA2 SCN1A MAOB INPPL1 KCNJ2 SLC34A3 ACADS STARD13 CTBS KCNK1 NAALADL1 STARD4 CYP27C1 GUCY2F UXS1 SLC13A4 CPT1A ADAD2 ENTPD3 GAD2 MDH1 IDH2 B3GNT8 KCNN4 SQLE GPX8 B4GALT1 ELOVL6 PIP5K1B QPRT CLCA4 SLC41A3 ST3GAL1 SV2A ENTPD2 GABRG2 ST8SIA4 GABRR3 RYR2 GLRA2 LPCAT4 KCNJ11 ACSS2 PLPP3 MBOAT1 ARSL B4GALT6 KHK AMACR HSD17B3 SIAE PRPS2 NUDT18 HMOX2 GALK1 ADCY3 ABHD1 SLC27A1 LPL SLC2A10 SLC18A1 CP GRIA3 HSD17B6 BLVRB

Column: mmc7.xlsx-Table_S10-Unnamed_3
Caption: See also Figures S2–S3 and Tables S2, S4, S7, and **S10**  Table S10. Comparing the Changed Metabolic Genes in the Retinas between WT vs Nrl KO and Macula vs Periphery, Related to Figures 2 and 3
Genes (177): SLC35F4 SCN5A ABCG4 GLB1L2 GABRB1 ACSS2 ACACA KCNAB2 MECR SLC27A3 SV2A GALNT10 ABCB4 ISYNA1 PC HS3ST1 FDPS FAR2 B4GALT6 ADCY8 ATP2B3 ST8SIA3 CHRNB2 PLA2G15 SLC5A8 SLC6A11 SLC24A3 HS6ST3 BCAT1 OGDH SLC6A17 MGAT3 ENPP1 GRIA1 GRIN1 GUCY2F PLCXD3 DHCR7 SV2C SLC25A35 EPHX2 PIP5K1B GLRA1 DGKD PFKFB2 FUT9 SLC7A14 CTBS DHRS3 DGKG IP6K3 PIPOX SIAE PLA2G3 SLC25A43 SLC26A11 SLC25A18 CNGA1 SLC35F3 B4GALT1 CLIC4 HS3ST3B1 PGK1 NPR3 HDC ACAT2 AMPD3 ST3GAL1 SLC16A3 OGFOD2 HPGD B3GNT8 DAGLA DGKA PYGM SMPD2 KCNG1 SLC1A1 SLC6A9 PDE7A SLC15A3 KCNJ11 SLC27A1 PGLS KCTD15 PRPS2 P2RX6 GABRB2 CLCNKA GLB1L SLC2A13 KCNK3 ACLY MAN2C1 GAD2 KCNQ4 SLC4A3 SCN2B IDI1 PHOSPHO1 INPP4A MGAT5 ST6GALNAC2 SLC9A6 KCNA2 ST6GALNAC5 CACNA1F DDAH1 PDE4A HCN2 GRIN2A GALNT7 SLC39A11 GOT1 CLCN6 ST8SIA1 BAAT SLC4A4 PDE6A KCNG4 CACNA2D3 MBOAT1 ST8SIA2 ENOX1 ELOVL6 SULF2 ACO1 CDS2 PLCG2 ATP1B2 SLC25A29 DPYSL2 SLC35D1 KCND3 SLC41A3 ACADS PLCB1 GPD1 KCNJ12 DDC AMACR DIO2 BEST3 INPP4B ABCG1 CYB561 KCNC1 INPPL1 KHK CHRNB4 AACS SLC25A45 HEPH TTYH2 ACOX2 HSD17B2 B4GALT5 NT5E SLC24A2 PCYT2 CHST3 RDH12 PGM2L1 PDXK ABCG5 GALNT4 ACHE CACNG2 FDFT1 KCNE2 ATP10A ATP2B2 SLCO4A1 ELOVL1 CLIC3 ADI1 NOS1
